Source: Rummagene, which extracts columns of genes from supplementary tables. Genes are given as human symbols even where the study used another organism, and not in the table's order.

Genes (23): CXCL8, CCL7, CCL4, CXCL16, CCL8, CCL5, CXCL9, XCL1, CCL21, CXCL1, CCL20, CCL2, CXCL10, CXCL12, CCL1, CCL22, CCL3, CCL13, CXCL5, CCL19, CCL17, CCL11, CXCL11
Column: v1.xml-Table_I-Chemokine

Genes (45): CXCR4, CCL11, CCL8, CXCL14, CCL23, CCL1, CCL22, CCL27, CMKLR1, GPER1, CCL17, CCL25, HCAR3, CXCR6, CXCL9, CXCL11, CXCL13, CX3CR1, CCL24, CCR6, XCL2, CCR8, CXCL10, CCL4, CX3CL1, CCR9, CCL15, CCR3, CXCR2, PF4, CXCL5, CCL13, CCL7, CCR5, CCRL2, CCR4, CXCR3, CXCL12, CCR2, CCL19, CCL16, CCL21, CCR7, XCR1, XCL1
Column: v1.xml-Table_II-Gene

Paper: PMC2947111
